Source: Rummagene, which extracts columns of genes from supplementary tables. Genes are given as human symbols even where the study used another organism, and not in the table's order.

Genes (15): C2 C3 C4A C5 C6 C7 C9 CD55 CD59 CFB CFH CFHR5 CFI CR1 SERPING1
Column: genes-12-01990.nxml--Gene
Caption: infectious diseases, demonstrating the pivotal role of the complement pathway in determining disease risk (**Table 1**)  Complement gene variants and associated diseasesC1qC1r/C1sC1INHC2C3C4C5C6C7C8αC8βC9MASP-1, collectinsFicolinsCFHCFIMCPCFBProperdinDAFCD59CFHR1/3CFHR5CluCR1

Paper: PMC8702080
